Paper: PMC11663762 (part 1 of 2)
Gene lists read by software from the paper's tables and supplementary files (Rummagene). Names were converted to human gene symbols, whatever the organism studied; row order is not kept.

Column: main.nxml-Table_1-eGenea
Genes (21): AHNAK, ATP2B4, BCKDHB, EDEM2, GPCPD1, LHCGR, LITAF, LONRF1, MYEOV, NF1, PCNX1, PDCD6IP, PDE8B, PDGFC, PPP2R5A, SH3PXD2B, SLC18B1, SNX10, TMEM132C, TSC22D1, ZZEF1

Column: mmc1.xlsx-Sheet1-Unnamed_1
Genes (190): ABCA9, ABI3BP, ACOX1, ACSS2, ADAMTS15, ADAMTS5, AGT, AHR, AKR1C1, ALDH1L1, ALDH3A2, ALG14, ANK2, ANKRD26, ANTXR1, ANXA2, APCDD1, APOD, APOL6, ASPH, ATP10A, AXL, BAG4, BLTP3B, BTD, C1QTNF1, C3, CALU, CCDC80, CD248, CD81, CDH11, CDKN1A, CFD, CHP1, CIDEC, CISD1, CNOT12, COL12A1, COL1A1, COL1A2, COL3A1, CRK, CTSK, CXCL14, CYB5A, DCBLD2, DCN, DLG1, DOCK11, DPT, DST, ECHDC1, EHD2, EIF2B3, ELOVL5, EPB41L4B, FADS3, FAM219B, FAM222B, FASN, FBLN1, FBLN5, FHL1, FILIP1L, FN1, FSTL1, G0S2, GADD45A, GBE1, GCLM, GIPC1, GKAP1, GLDN, GLRX, GPAM, GPATCH11, GPC3, GPD1, GSN, GYG2, HADH, HEBP2, HIF1A, HK2, HMGA1, HTRA3, IDH1, IRS1, IRS2, ITGB1, ITPK1, KIF21A, KLB, KLF6, LAMA2, LEPR, LPIN1, LPL, LSS, LTBP3, MAP7D3, MARCHF2, MBNL1, MFAP5, MGP, MME, MMP2, MRC2, NAMPT, NCOA1, NDN, NNMT, NQO2, NR1H3, NR2F1, OPTN, PCDH7, PCK1, PCK2, PCOLCE, PDE3B, PECR, PGD, PHYKPL, PIR, PKDCC, PLA2R1, PLAAT3, PLAAT5, PLAC9, PLIN1, PLIN2, PLIN4, PLXNA4, PMEPA1, PNISR, PPP2R1B, PPP2R5A, PRG4, PRKAR2B, PSMA1, PTGIS, PTGR1, PTPRF, PXDN, PYGB, RASD1, RB1CC1, RETSAT, RGS17, RNF24, RTN4, RXRA, S100A6, SCARA5, SCD, SCML1, SDC2, SERPING1, SH2B1, SHLD2, SHMT1, SLC25A33, SLC2A4, SLC35D4, SOS1, SQSTM1, SRPX, SSBP2, STAT1, SUCLG1, SULF1, TENM3, TENM4, THBS2, TJP2, TRIB3, TTC3, TULP4, TXLNG, TXNRD1, USP53, VCAN, VIT, VKORC1L1, VSTM4, WASF3, WDR20, YWHAG

Column: mmc2.xlsx-Sheet1-Unnamed_1
Genes (492): AACS, ABCA9, ABCD2, ABI3BP, ACKR3, ACO1, ACO2, ACOX1, ACSL1, ACSS2, ACTN1, ACVR1, ACVR1C, ACVR2A, ACYP2, ADAM12, ADAMTS15, ADAMTS5, ADAMTSL1, ADCY9, ADIPOQ, ADIPOR2, AEBP1, AGPAT2, AGT, AHNAK, AIFM2, AIG1, AKAP19, AKR1C1, AKT2, ALDH1L1, ALDH2, ALDH3A2, ALG14, ANK2, ANKDD1A, ANKRD26, ANO10, ANO6, ANTXR2, ANXA2, APCDD1, APOD, APOL6, AQP7, ARHGAP12, ARHGEF10, ASPH, ASS1, ATG14, ATL2, ATP10A, ATP13A3, ATP2C1, ATP9A, ATXN3, AUTS2, AVL9, AXL, B4GALT5, BAG4, BCL2L13, BHMT2, BICC1, BLTP3B, BMP1, BMPER, BTD, C19orf12, C1QTNF1, C1R, C1RL, C1orf21, C2CD2, C3, CAT, CAV2, CCDC122, CCDC69, CCDC80, CCNL2, CCNYL1, CD248, CD46, CD81, CDC42BPB, CDH11, CDKN1A, CEBPB, CEBPD, CEP57L1, CFAP69, CFD, CFH, CFLAR, CHP1, CHPT1, CHRDL1, CIDEC, CLIP1, CLSTN2, CNOT12, COL12A1, COL16A1, COL1A1, COL1A2, COL3A1, COL8A1, CREB1, CREB5, CRLS1, CRTC3, CS, CTNNB1, CTSK, CXCL12, CYB5A, CYBRD1, DAAM1, DCBLD2, DCLK1, DCLK2, DCN, DDAH1, DDHD2, DDIT3, DDIT4, DECR1, DGAT2, DHDDS, DHRS3, DIPK1A, DLGAP4, DOCK11, DPT, DST, DSTN, DTWD1, DTX1, DYNC1H1, DYNC2I1, E2F1, E2F4, ECHDC1, ECHDC3, EGR2, EHD2, ELL2, ELOVL5, EMC3, ENPP1, EPAS1, EPB41L4B, EPHA4, EPN2, ERC1, ETFA, ETFDH, EZH1, FADS3, FAM114A1, FAM219B, FAM222B, FASN, FBLN1, FBLN2, FBLN5, FBN1, FBXO17, FBXO32, FGF2, FGF7, FHL1, FILIP1L, FLRT2, FN1, FOXO1, FSTL1, FSTL3, FZD1, FZD4, G0S2, GADD45A, GADD45B, GALNT10, GBE1, GCLM, GFPT1, GFPT2, GKAP1, GLDN, GLRX, GLUD1, GOLGA4, GPAM, GPATCH11, GPC3, GPD1, GPR180, GPT2, GRIK2, GSN, GULP1, GYG2, GYS1, HACD2, HADH, HEBP2, HIBADH, HIBCH, HIF1A, HK2, HLCS, HMGA1, HMGB1, HNRNPDL, HNRNPR, HOOK2, HSD17B4, HSDL2, HSPB7, HTRA3, HYCC1, HYCC2, ID3, IDH1, IFT43, IFT81, IGFBP6, IL6ST, INTS10, IRS1, IRS2, ITGA11, ITGA7, ITIH5, JADE1, KCNIP2, KCTD3, KIAA0232, KIF21A, KLB, KLF15, KLF6, KLF9, KLHL22, L3HYPDH, LAMA2, LAMB2, LEP, LEPR, LGALS12, LIF, LIFR, LIMS1, LIPE, LONRF1, LPAR1, LPL, LRP6, LRRC8B, LSS, LTBP3, LUM, LURAP1L, MAP3K4, MAP4K5, MAP7D1, MARCHF1, MARCHF2, MAST4, MBNL2, MCCC2, MDFIC, MDH1, MECR, MEF2D, MFAP4, MFAP5, MGP, MMD, MME, MMP2, MNAT1, MRAS, MTCH2, MTHFD1, MYEOV, MYO1C, NAMPT, NCOA1, NCOA7, NDUFV3, NEGR1, NEXN, NIPAL2, NNMT, NNT, NOTCH1, NPR3, NQO2, NR1H3, NR2F1, NR3C1, NRCAM, NRIP1, OPTN, ORMDL1, OSMR, PAAF1, PC, PCCA, PCDH7, PCDH9, PCK1, PCK2, PCOLCE, PDE3B, PDGFD, PDXK, PECR, PEMT, PEX11A, PFKFB1, PGD, PGM1, PGRMC2, PHF14, PI16, PIK3R1, PIM3, PIR, PISD, PKDCC, PLAAT3, PLAAT5, PLAC9, PLEKHA5, PLIN1, PLIN4, PLOD2, PLPP3, PLXNA4, PMEPA1, PNPLA2, PPA1, PPARA, PPARG, PPFIA1, PPL, PPM1B, PPP1R12B, PPP2R1B, PPP2R2A, PPP2R5A, PRG4, PRKAR2A, PRKAR2B, PRKCE, PRR5, PSMA1, PSMD8, PTGIS, PTGR1, PTPN11, PTPRA, PTPRD, PTPRF, PYGB, PYGL, QDPR, RASD1, RASSF8, RB1CC1, RBL1, RBL2, RBM28, RCL1, RECK, REEP3, RETREG1, RETSAT, REV3L, RFTN1, RMND1, RNF24, ROR1, RPAP2, RRBP1, RTN3, RTN4, RTN4RL1, RXRA, S100A6, SAMD4B, SCARA5, SCD, SCML1, SCP2, SDC2, SELENBP1, SERPINE1, SERPINF1, SERPING1, SETD7, SFRP4, SGCG, SH3PXD2B, SHMT1, SHPRH, SIK2, SLC16A4, SLC25A16, SLC25A33, SLC29A1, SLC2A4, SLC35G2, SLC66A2, SLC7A6, SLTM, SMAD3, SMC5, SMIM14, SOCS3, SORBS1, SORT1, SOS1, SPAG9, SPART, SQSTM1, SREBF1, SRPX, SSBP2, STAG1, STAT2, STAT3, STAT5A, STEAP2, STK24, STK38L, STXBP1, SUCLA2, SULF1, SULT1A1, TACC2, TBX15, TENM3, TENM4, TERF2IP, THBS2, TMCO4, TMEM120B, TMEM135, TMEM268, TNIP1, TOB2, TOM1L2, TRAM2, TRARG1, TRIB3, TRIP10, TSPAN3, TTC23, TUBB6, TULP4, TWIST1, TXNRD1, UAP1, UBE2E3, UPF3A, USP40, VCAN, VGLL3, VKORC1L1, VPS13B, VSTM4, VWA8, WARS2, WASF3, WDR19, WNT5B, WRN, XPNPEP3, YWHAG, ZBED3, ZCCHC24, ZDHHC18, ZFHX4, ZNF280D, ZNF618, ZNF638

Column: mmc3.xlsx-Sheet1-Unnamed_1
Genes (2197): AACS, AAMDC, ABCA10, ABCA3, ABCA4, ABCA5, ABCA7, ABCA9, ABCC1, ABCC3, ABCC5, ABCC6, ABCD2, ABCG1, ABHD12, ABHD17B, ABHD5, ABI2, ABI3, ABI3BP, ABLIM2, ABR, ABTB2, ACAD10, ACADL, ACADS, ACAP1, ACKR3, ACO1, ACO2, ACOX1, ACP5, ACSL1, ACSL4, ACSM5, ACSS2, ACTA2, ACTB, ACTN1, ACTR3, ACVR1, ACVR1C, ACVR2A, ACYP2, ADAM12, ADAM33, ADAM9, ADAMTS15, ADAMTS18, ADAMTS5, ADAMTS6, ADAMTSL1, ADAP2, ADCY3, ADCY5, ADCY6, ADCY7, ADCY9, ADGRA3, ADGRB3, ADGRD1, ADGRG2, ADGRL4, ADHFE1, ADIPOQ, ADIPOR2, ADPGK, ADRA1A, AEBP1, AFF1, AFF4, AFTPH, AGBL3, AGL, AGO4, AGPAT2, AGPAT4, AGPS, AHCYL2, AHI1, AHNAK, AHR, AIFM2, AIG1, AKAP10, AKAP19, AKAP6, AKNA, AKR1A1, AKR1C1, AKT2, AKTIP, ALDH1A2, ALDH1L1, ALDH2, ALDH3A2, ALG13, ALG14, ALPK1, ALS2, ANGPTL2, ANGPTL4, ANK2, ANK3, ANKAR, ANKDD1A, ANKH, ANKRD10, ANKRD11, ANKRD26, ANKRD27, ANKRD29, ANKRD30A, ANKRD33B, ANKRD36, ANKRD36C, ANKS1A, ANKUB1, ANO10, ANO4, ANO6, ANP32A, ANPEP, ANTXR1, ANTXR2, ANXA1, ANXA2, AP1B1, AP1S2, AP2A1, AP2A2, AP3B1, APBA2, APC, APCDD1, APIP, APLP2, APOD, APOE, APOL6, APPBP2, AQP7, AR, ARAP3, ARB2A, ARFIP1, ARHGAP11B, ARHGAP12, ARHGAP30, ARHGAP5, ARHGDIB, ARHGEF10, ARHGEF11, ARHGEF15, ARHGEF17, ARHGEF2, ARHGEF40, ARHGEF6, ARHGEF7, ARID1A, ARID3A, ARID4A, ARID4B, ARL15, ARL4A, ARL4C, ARL8B, ARMC2, ARMC9, ARMH3, ARNT, ARPC5, ARRB2, ARSB, ART4, ASAH1, ASAP3, ASPH, ASS1, ASXL2, ATF6, ATG10, ATG14, ATG16L2, ATG4C, ATG7, ATL2, ATL3, ATM, ATOSA, ATP10A, ATP10D, ATP11B, ATP13A3, ATP1A2, ATP1B1, ATP1B3, ATP2A2, ATP2A3, ATP2B4, ATP2C1, ATP5PD, ATP6V0A1, ATP6V0A2, ATP6V1A, ATP6V1B2, ATP6V1C1, ATP6V1H, ATP8A1, ATP8B1, ATP8B4, ATP9A, ATP9B, ATRN, ATXN2, ATXN3, AUTS2, AVL9, AXL, AZI2, B2M, B3GNT5, B4GALT5, BAALC, BACH2, BAG4, BASP1, BATF3, BAZ1A, BAZ2B, BBS9, BCAR1, BCAT1, BCKDHB, BCL11B, BCL2L11, BCL2L13, BCL6, BEAN1, BHMT2, BICC1, BICD1, BID, BIRC6, BLCAP, BLK, BLTP3A, BLTP3B, BLVRB, BMERB1, BMP1, BMP6, BMPER, BMX, BPHL, BRI3, BTD, BTLA, BTN2A2, BTN3A1, C14orf180, C19orf12, C1QA, C1QB, C1QC, C1QTNF1, C1QTNF7, C1R, C1RL, C1orf21, C2CD2, C2CD5, C3, C5AR1, C6orf141, C6orf62, C8orf34, CA4, CAB39, CAB39L, CACNB4, CACUL1, CADM2, CALB2, CALM1, CALU, CAMK4, CAMSAP2, CAP1, CAP2, CAPN7, CAPZA1, CAPZA2, CAPZB, CARS1, CASP1, CASP8, CAT, CATSPERB, CAV2, CAVIN2, CBFA2T3, CCDC122, CCDC126, CCDC141, CCDC146, CCDC178, CCDC200, CCDC3, CCDC50, CCDC69, CCDC80, CCDC88B, CCDC88C, CCDC91, CCDC93, CCL21, CCM2, CCN2, CCN5, CCND3, CCNL2, CCNY, CCNYL1, CCR7, CCSER2, CD14, CD163, CD163L1, CD2, CD200R1, CD22, CD226, CD247, CD248, CD300A, CD300E, CD300LF, CD300LG, CD46, CD47, CD48, CD52, CD55, CD81, CD83, CD84, CD9, CD96, CDC14A, CDC42BPB, CDC42EP3, CDC42SE1, CDCP1, CDH11, CDH20, CDH23, CDH5, CDHR3, CDK15, CDK17, CDK19, CDK6, CDKL1, CDKL5, CDON, CDR2, CDYL2, CEBPB, CELF1, CELF2, CELSR1, CEMIP2, CENPP, CEP128, CEP170, CEP57L1, CEP68, CEP85L, CEPT1, CERT1, CFAP69, CFAP70, CFD, CFH, CFL1, CFLAR, CFP, CHL1, CHP1, CHPT1, CHRDL1, CHSY1, CHSY3, CIDEA, CIDEC, CILP, CLEC12A, CLEC2D, CLEC9A, CLIC4, CLIC6, CLIP1, CLIP4, CLNK, CLOCK, CLSTN2, CLTA, CLTC, CLU, CMKLR1, CMTM6, CMTM7, CMTM8, CNKSR3, CNN3, CNOT12, CNOT6L, CNR1, CNR2, CNTFR, CNTN3, CNTNAP3, CNTRL, COBLL1, COG5, COL12A1, COL16A1, COL19A1, COL1A1, COL1A2, COL24A1, COL25A1, COL3A1, COL8A1, COLGALT1, COMMD10, COQ8A, CORO1C, CORO2B, COX15, CPA3, CPD, CPE, CPEB2, CPEB3, CPLANE1, CPNE3, CR1, CRB1, CREB1, CREB3L2, CREB5, CREBL2, CRK, CRLS1, CRPPA, CRTC3, CRY2, CRYBG3, CRYL1, CS, CSAD, CSF3R, CSGALNACT2, CSK, CSMD1, CSNK1G3, CSRNP3, CST3, CSTPP1, CTBP2, CTIF, CTNNBIP1, CTNNBL1, CTNND1, CTSB, CTSC, CTSK, CTSL, CUBN, CUEDC1, CUX1, CXCL12, CXCL14, CXCL17, CYB5A, CYB5R4, CYBA, CYBRD1, CYFIP1, CYFIP2, CYP27A1, CYYR1, DAAM1, DAB2IP, DACH1, DAPK2, DBNL, DCAKD, DCBLD1, DCBLD2, DCLK1, DCLK2, DCN, DCUN1D4, DDAH1, DDHD2, DDI2, DDIT4, DECR1, DENND2C, DENND4B, DENND4C, DEPTOR, DERA, DGAT2, DGKD, DGKG, DGKI, DGLUCY, DHDDS, DHRS3, DHRS9, DIAPH1, DICER1, DIP2A, DIP2B, DIPK1A, DISC1, DISP1, DKK3, DLG1, DLGAP2, DLGAP4, DMGDH, DMXL1, DNAAF9, DNAJB14, DNAJC1, DNAJC13, DNAJC18, DNAJC3, DNAJC5, DNASE1, DNASE1L3, DNM3, DNMT3A, DOCK11, DOCK3, DOP1B, DPEP2, DPT, DPY19L2, DRAM2, DSCAML1, DSE, DSP, DST, DSTN, DTNA, DTNB, DTNBP1, DTWD1, DTX1, DUSP6, DYNC1H1, DYNC1I1, DYNC2I1, DYNLL1, DYRK1A, DYSF, DZIP1L, E2F3, E2F5, EAF2, ECHDC1, ECHDC3, ECSCR, EDEM2, EDIL3, EDNRB, EEIG1, EEIG2, EFCAB14, EFCAB6, EFCC1, EFHD1, EFNA1, EFR3A, EGLN3, EHD2, EHD4, EHHADH, EIF2AK4, EIF2B3, EIF2B5, EIF4G3, ELF1, ELF2, ELF4, ELL2, ELMOD3, ELOVL5, EMC3, EMILIN2, EMP3, ENG, ENOSF1, ENPEP, ENPP1, ENPP3, ENTPD1, ENTREP1, EOGT, EP300, EPB41L4B, EPB41L5, EPC2, EPHA3, EPHA4, EPHB4, EPM2A, EPN2, EPS15, EPSTI1, ERBB4, ERBIN, ERC1, ERI2, ERO1B, ERP44, ESR2, ESRRG, ESYT2, ETFA, ETFDH, ETNK1, ETV3, EVA1C, EVC2, EVL, EXOC4, EXTL3, EYA1, EYA4, EYS, EZH1, F13A1, F3, FABP5, FADS3, FAH, FAM107B, FAM110A, FAM114A1, FAM117B, FAM13B, FAM13C, FAM162B, FAM168A, FAM174B, FAM20A, FAM219B, FAM222B, FAM43A, FAM91A1, FAR1, FAR2, FASN, FAT1, FAU, FBLN1, FBLN2, FBLN5, FBN1, FBXL2, FBXO11, FBXO17, FBXO31, FBXO32, FBXO34, FBXO38, FBXW7, FCGR2B, FCGR3A, FCGRT, FCHO2, FCN1, FCRL1, FDPS, FEZ2, FGD6, FGF13, FGF2, FGF7, FGFR1, FGGY, FGL2, FGR, FHIP1B, FHIP2A, FHL1, FIG4, FILIP1L, FIP1L1, FKBP15, FLRT2, FLT1, FLT3, FLT4, FMNL1, FN1, FNDC3A, FNIP2, FOCAD, FOLR2, FOXN2, FOXN3, FOXO1, FOXO3, FPR1, FPR3, FREM1, FRMD4B, FRS2, FRYL, FSCN1, FSTL1, FSTL3, FTH1, FTO, FZD4, G0S2, GAB1, GAB2, GABPB2, GABRE, GALM, GALNT1, GALNT10, GALNT17, GALNT7, GANC, GARNL3, GARRE1, GAS2L3, GAS6, GASK1B, GATA2, GBE1, GCH1, GCLM, GCNT1, GDAP2, GDI2, GDPD5, GFOD1, GFPT1, GFPT2, GGA1, GIMAP7, GIPC1, GIPC2, GIT2, GJC1, GKAP1, GLB1, GLDN, GLG1, GLIPR1, GLIPR2, GLRX, GLUD1, GLUL, GLYAT, GMDS, GNA13, GNA14, GNB1, GNB4, GNG11, GNG2, GNLY, GOLGA4, GOLIM4, GPAM, GPATCH11, GPATCH2, GPATCH2L, GPC3, GPCPD1, GPD1, GPLD1, GPM6A, GPNMB, GPR135, GPR137B, GPR155, GPR157, GPR180, GPR34, GPRC5B, GPSM2, GPT2, GRAMD2B, GRIA4, GRID1, GRIK2, GRK2, GRN, GSAP, GSDMB, GSE1, GSN, GSTP1, GTF2E2, GTF2F2, GUCY1A1, GUCY1B1, GULP1, GYG2, GYS1, GZMA, H3-3B, HACD2, HACL1, HADH, HADHB, HAVCR2, HCAR1, HCLS1, HCST, HDAC4, HDC, HEBP2, HECTD2, HEPACAM, HEPN1, HERC3, HEXB, HGSNAT, HIBADH, HIBCH, HIPK2, HIPK3, HIVEP1, HK1, HK2, HK3, HLA-DPA1, HLA-DPB1, HLA-DQA1, HLA-DQB1, HLA-DRA, HLCS, HMGB1, HNMT, HNRNPDL, HNRNPLL, HNRNPR, HOMER2, HOOK2, HOOK3, HOXA3, HOXD3, HPCAL1, HPGD, HPGDS, HPS5, HRH1, HS2ST1, HS3ST2, HSD17B4, HSDL2, HSH2D, HSPB7, HSPBAP1, HTRA3, HTT, HVCN1, HYCC1, HYCC2, ICA1, ICAM1, ID2, IDH1, IDO1, IDO2, IFI27, IFITM3, IFNGR1, IFRD1, IFT43, IFT81, IGFBP6, IHO1, IKBKB, IL10RA, IL10RB, IL13RA1, IL15, IL16, IL18, IL18R1, IL1RAPL1, IL32, IL6R, IL6ST, IL7, IL7R, ILRUN, INF2, INPP4A, INSIG1, INTS10, INTU, IPCEF1, IQGAP1, IQSEC1, IRAG1, IRAK2, IRF5, IRF8, IRS1, IRS2, ITGA11, ITGA7, ITGAM, ITGAV, ITGB1, ITGB2, ITGB4, ITIH5, ITK, ITPK1, ITPR2, IVNS1ABP, JADE1, JAG1, JAK1, JAM2, JAML, JARID2, JAZF1, JCAD, JHY, KANK4, KANSL1L, KAT2B, KATNAL2, KAZN, KBTBD11, KCNAB1, KCNAB2, KCNB1, KCND2, KCND3, KCNIP2, KCNK6, KCNN3, KCNQ5, KCNT2, KCTD3, KDM1B, KDM4C, KDM7A, KHDRBS2, KIAA0232, KIAA0513, KIAA0930, KIAA1328, KIAA1549, KIAA1958, KIF16B, KIF1B, KIF21A, KIF26B, KIF3C, KIFAP3, KIT, KLB, KLF12, KLF2, KLF3, KLF6, KLF7, KLF8, KLF9, KLHDC1, KLHDC10, KLHL14, KLHL18, KLHL20, KLHL22, KLHL23, KLHL3, KLHL31, KLHL4, KLHL5, KLRD1, KLRG1, KREMEN1, KSR1, L3HYPDH, L3MBTL1, L3MBTL4, LAMA2, LAMA3, LAMB2, LAMP3, LAPTM4A, LAPTM5, LARP1, LARP1B, LARP4B, LCK, LCOR, LCORL, LDLRAD3, LDLRAD4, LEP, LEPR, LFNG, LGALS12, LGALS2, LGI4, LGMN, LHCGR, LIFR, LIMD2, LIMK2, LIMS1, LIMS2, LIN7A, LINGO2, LIPA, LITAF, LMO2, LMO4, LMOD1, LNPEP, LONRF1, LOXL2, LPAR1, LPAR6, LPGAT1, LPL, LPXN, LRBA, LRIG1, LRIG3, LRP5, LRP6, LRRC1, LRRC25, LRRC28, LRRC8B, LRRFIP2, LRRIQ3, LSS, LST1, LTA4H, LTBP1, LTBP2, LTBP3, LUM, LURAP1L, LUZP1, LVRN, LY86, LY96, LYZ, MACF1, MACROD2, MACROH2A1, MACROH2A2, MAD1L1, MAF, MAGI3, MAK, MAMDC2, MAN1A1, MAOA, MAP2, MAP2K1, MAP3K13, MAP3K2, MAP3K4, MAP3K8, MAP4K4, MAP4K5, MAP7D1, MAP7D3, MAPKAP1, MAPKAPK3, MAPT, MARCO, MAST3, MAST4, MATN2, MBNL1, MBNL2, MBOAT2, MBP, MCCC1, MCCC2, MCF2L, MCOLN2, MDFIC, MDH1, ME1, ME2, ME3, MECOM, MECR, MED12L, MEOX1, MERTK, MET, METAP1D, METTL2B, MFAP4, MFAP5, MFGE8, MFHAS1, MFSD1, MGAT1, MGAT5, MGP, MICAL2, MICAL3, MIDN, MIS18BP1, MKNK1, MLLT3, MLPH, MLXIP, MMD, MME, MMP16, MMP2, MMRN1, MMRN2, MNAT1, MOB3B, MPP7, MPPED2, MRAS, MRC2, MREG, MRTFA, MS4A1, MS4A4A, MS4A6A, MSH3, MSN, MSR1, MTCH2, MTERF1, MTHFD1, MTIF3, MTMR10, MTMR14, MTMR3, MTURN, MVB12B, MYBL1, MYCBP2, MYCT1, MYEF2, MYEOV, MYH14, MYL12A, MYO15B, MYO1B, MYO1C, MYO1E, MYO1G, MYO5A, MYO9A, MYO9B, MYOM1, MYRIP, N4BP1, N4BP2, N4BP2L1, NABP1, NAGK, NALCN, NALF1, NAMPT, NAP1L1, NAV2, NBEAL2, NBPF1, NCEH1, NCKAP1L, NCKAP5L, NCOA1, NCOA2, NCOA7, NCOR2, NDFIP1, NDUFV3, NECTIN2, NEDD4L, NEGR1, NEK1, NEK6, NEO1, NEURL1B, NEXN, NF1, NFAM1, NFATC1, NFATC2, NFATC3, NFE2L2, NFKBIZ, NFYC, NHLRC3, NHS, NHSL3, NIBAN2, NIBAN3, NINL, NIPAL2, NIPBL, NKG7, NLK, NLN, NLRC3, NLRC4, NLRC5, NMD3, NMNAT2, NMNAT3, NMT2, NNMT, NNT, NOD1, NOL3, NOL4L, NOTCH1, NOTCH3, NOVA1, NOX4, NPAS3, NPC1, NPC2, NPHP3, NPL, NPLOC4, NPR3, NPTN, NPY1R, NQO2, NR1H2, NR1H3, NR2F1, NR6A1, NRCAM, NRG2, NRG3, NRIP1, NRXN3, NSL1, NSMAF, NT5C2, NT5DC1, NT5E, NTN1, NUB1, NUDT5, OAS1, ODF2L, OGA, OGDH, OPHN1, OPTN, ORMDL1, OSBP2, OSBPL11, OSBPL8, OSBPL9, OSMR, OSTF1, OTULINL, OXCT1, OXR1, OXSR1, P2RX4, P3H2, P4HA1, PAAF1, PABPN1, PACSIN2, PAK2, PAK3, PALD1, PALS1, PAM, PAN3, PAPSS1, PAPSS2, PAQR5, PARD6G, PARL, PARP15, PARP8, PARVB, PATJ, PAX5, PBX3, PC, PCBP3, PCCA, PCDH7, PCDH9, PCLO, PCNX1, PCOLCE, PCSK6, PCSK7, PDCD1LG2, PDCD4, PDCD6IP, PDE10A, PDE1C, PDE3B, PDE4D, PDE8A, PDE8B, PDE9A, PDGFB, PDGFC, PDGFD, PDHX, PDK3, PDK4, PDLIM1, PDS5B, PDXK, PDZRN4, PEAK1, PEAR1, PECR, PELI1, PEMT, PEX11A, PEX14, PFKFB1, PFN1, PGCKA1, PGD, PGM1, PGM5, PGRMC2, PHC2, PHF14, PHIP, PHKA2, PHKB, PHLDB3, PHLPP1, PHYKPL, PI16, PIAS1, PIAS2, PICALM, PIEZO2, PIGX, PIGZ, PIK3C2G, PIK3CD, PIK3CG, PIK3R1, PIK3R3, PIK3R6, PIKFYVE, PIM3, PIP4K2A, PIP5K1A, PIP5K1B, PIR, PISD, PITPNA, PKDCC, PKHD1L1, PKIG, PKN2, PLA2G6, PLA2G7, PLA2R1, PLAAT3, PLAAT5, PLAC9, PLAGL1, PLCB2, PLD3, PLEKHA1, PLEKHA2, PLEKHA5, PLEKHA7, PLEKHG5, PLEKHG6, PLEKHM2, PLIN1, PLIN4, PLOD2, PLPP3, PLTP, PLVAP, PLXNA2, PLXNA4, PLXNB2, PLXND1, PMEPA1, PMM2, PNISR, PNPLA2, PNPLA7, PODN, PODXL, POFUT4, POGLUT1, POLA1, POLI, POLN, POSTN, PPA1, PPA2, PPFIA1, PPIG, PPL, PPM1B, PPM1D, PPM1K, PPP1CB, PPP1R12B, PPP1R13L, PPP1R2, PPP1R21, PPP1R9A, PPP2R1B, PPP2R2A, PPP2R2B, PPP2R5A, PPP2R5C, PPP3CA, PPP3CC, PRAG1, PRAM1, PRDX6, PRF1, PRG4, PRICKLE1, PRKAA2, PRKACB, PRKAG2, PRKAR1B, PRKAR2A, PRKAR2B, PRKCE, PRKCQ, PRKD2, PRKD3, PRKG2, PRKX, PROX1, PRPSAP1, PRR16, PRR5, PSMA1, PSMD1, PSMD8, PSTPIP2, PTBP2, PTBP3, PTCHD4, PTGER3, PTGIS, PTGR1, PTH1R, PTMA, PTPN11, PTPN12, PTPN21, PTPN22, PTPN4, PTPRA, PTPRCAP, PTPRD, PTPRF, PTPRQ, PXDN, PYGB, PYGL, PYHIN1, QDPR, QKI, QSER1, RAB11B, RAB27A, RAB27B, RAB28, RAB2A, RAB3GAP1, RAB7A, RAB8B, RABEP1, RABGAP1, RABGAP1L, RAD23B, RAD52, RAI14, RALGAPA1, RALGDS, RALGPS2, RAMP2, RANBP17, RAP1B, RAP1GDS1, RASA1, RASA2, RASA3, RASD1, RASGEF1B, RASGRP1, RASSF2, RASSF4, RASSF8, RASSF9, RB1, RB1CC1, RBL2, RBM28, RBM47, RBMS1, RBP7, RBPJ, RCAN2, RCBTB2, RCL1, RCOR1, RCOR3, RDX, RECK, REEP1, REEP3, REL, RELB, RELCH, RELL1, RELN, RELT, RERE, RESF1, RETREG1, RETSAT, REV1, REV3L, RFTN1, RGL1, RGL3, RGS11, RGS13, RGS17, RGS22, RGS5, RGS6, RHAG, RHBDF2, RHBDL2, RHOQ, RHOT1, RIC1, RICTOR, RILPL1, RILPL2, RIMKLB, RMND1, RNASE1, RNASEH2B, RNF13, RNF130, RNF135, RNF145, RNF19B, RNF213, RNF220, RNF24, RNLS, RNPC3, ROBO2, ROCK1, ROR1, RORA, RPAP2, RPGR, RPL10, RPL11, RPL12, RPL13, RPL13A, RPL18, RPL18A, RPL19, RPL28, RPL29, RPL3, RPL30, RPL32, RPL34, RPL35A, RPL36, RPL37, RPL37A, RPL5, RPL7A, RPL8, RPLP1, RPLP2, RPP38, RPS12, RPS13, RPS14, RPS15, RPS16, RPS18, RPS19, RPS2, RPS21, RPS24, RPS27, RPS27A, RPS28, RPS3, RPS3A, RPS4X, RPS6, RPS6KA3, RPS6KA5, RPS6KC1, RPS7, RPS8, RRBP1, RREB1, RSRC1, RTN1, RTN3, RTN4, RTN4RL1, RUFY2, RUNX3, RYBP, RYR3, S100A10, S100A4, S100A6, S100Z, SAMD12, SAMD3, SAMD4B, SARAF, SCAF11, SCARA5, SCARB2, SCARF1, SCGB2B2, SCIMP, SCLT1, SCML1, SCML4, SCN3B, SCN4A, SCN9A, SCNN1B, SCP2, SCRN1, SCRN2, SDC2, SDCBP, SDCCAG8, SEC24D, SEL1L3, SELENBP1, SELENOP, SELENOW, SEMA3D, SEMA3G, SEMA4D, SEMA5A, SERPINA1, SERPINB6, SERPINF1, SERPING1, SERTAD2, SESN1, SESN3, SETD7, SETDB2, SETX, SGCD, SGCG, SGK2, SGMS1, SGPP1, SH2B1, SH3BGRL, SH3BGRL2, SH3BGRL3, SH3KBP1, SH3PXD2B, SHE, SHISA6, SHLD2, SHMT1, SHOC1, SHPRH, SIDT1, SIDT2, SIGLEC1, SIK2, SIL1, SINHCAF, SIPA1L2, SIRPA, SIRPB2, SKAP2, SKI, SLA, SLAMF7, SLC11A1, SLC11A2, SLC12A2, SLC12A6, SLC14A2, SLC16A4, SLC16A7, SLC18A2, SLC18B1, SLC19A2, SLC19A3, SLC1A1, SLC22A3, SLC23A2, SLC24A4, SLC25A12, SLC25A13, SLC25A16, SLC25A24, SLC25A25, SLC25A27, SLC25A33, SLC25A37, SLC27A1, SLC29A1, SLC2A9, SLC35D4, SLC35G2, SLC36A1, SLC38A4, SLC38A6, SLC38A9, SLC40A1, SLC43A2, SLC49A4, SLC4A7, SLC4A8, SLC66A2, SLC6A6, SLC7A1, SLC7A2, SLC7A6, SLC7A6OS, SLC7A7, SLC8A3, SLC8B1, SLC9A7, SLCO5A1, SLF2, SLFN12L, SLFN5, SLTM, SLX4IP, SMAD2, SMAD3, SMAD6, SMAD9, SMC5, SMC6, SMCO4, SMG6, SMG7, SMIM14, SMOC1, SMS, SMURF1, SMYD2, SNAP23, SNAPC3, SNCAIP, SNCG, SND1, SNRK, SNTA1, SNTB1, SNX1, SNX10, SNX13, SNX2, SNX21, SNX24, SNX27, SNX29, SNX3, SNX30, SNX6, SNX8, SOAT1, SOBP, SORBS1, SORBS2, SORL1, SORT1, SOS1, SOX13, SOX6, SP100, SP140, SP3, SPAG16, SPAG9, SPART, SPAST, SPATA6, SPATA6L, SPATA9, SPATS2, SPATS2L, SPHK1, SPIDR, SPIN1, SPIRE1, SPOCK1, SPOPL, SPTAN1, SQSTM1, SRBD1, SREBF1, SRGAP3, SRGN, SRPK2, SRPX, SRSF11, SSBP2, ST18, ST3GAL1, ST3GAL2, ST3GAL5, ST7L, ST8SIA1, STAB1, STAB2, STAG1, STARD13, STAT4, STAT5A, STAT5B, STAT6, STEAP2, STEAP4, STIM1, STIM2, STK17A, STK24, STK3, STK38, STK38L, STK4, STRBP, STX11, STX2, STX3, STX7, STXBP1, STXBP5, SUB1, SUCLA2, SUCLG1, SUCLG2, SUFU, SUGCT, SULF1, SULT1A1, SUMF1, SUN1, SUN2, SUSD1, SUSD6, SV2B, SYCP1, SYN3, SYNE3, SYNJ1, SYNPO2, SYNRG, SYPL1, SYT2, SYTL2, TAB2, TACC2, TACR1, TAF8, TAFA1, TAFA2, TAGLN, TASP1, TATDN1, TATDN3, TBC1D14, TBC1D19, TBC1D2B, TBC1D5, TBC1D9, TBCD, TBCK, TBL1Y, TBX1, TBX15, TBX2, TCF12, TCP11L1, TENM1, TENM3, TENM4, TENT2, TERF2IP, TESK2, TESPA1, TET1, TET3, TFDP2, TFEB, TFEC, TFF3, TFRC, TGFBI, TGFBR1, TGFBRAP1, THBD, THBS2, THBS4, THEMIS, THEMIS2, THRAP3, THSD4, THY1, TINAGL1, TIPE1, TJP2, TK2, TLL1, TLR4, TM4SF1, TM6SF1, TM9SF2, TMC8, TMCC1, TMCO4, TMEM106A, TMEM117, TMEM120B, TMEM132C, TMEM135, TMEM144, TMEM156, TMEM170B, TMEM181, TMEM232, TMEM255B, TMEM268, TMEM65, TMPO, TMSB10, TMSB4X, TNFRSF11A, TNFRSF1A, TNFRSF25, TNFRSF8, TNIP1, TNN, TNRC18, TNS1, TOB2, TOM1L1, TOM1L2, TPCN1, TPD52, TPD52L1, TPK1, TPM2, TPM3, TPP2, TPSAB1, TPSB2, TPT1, TRAF1, TRAF3, TRAF3IP3, TRAK1, TRAM2, TRAPPC10, TRAPPC11, TRAPPC8, TRARG1, TRHDE, TRIM13, TRIM16, TRIM38, TRIM44, TRIM66, TRIO, TRIP10, TRMT9B, TRPC1, TRPC6, TRPS1, TSC22D1, TSC22D2, TSEN2, TSGA10, TSPAN3, TSPAN33, TSPAN5, TTBK2, TTC23, TTC28, TTC3, TTC39B, TTC39C, TTC7A, TTF2, TTL, TTLL5, TTLL7, TTPA, TTYH2, TTYH3, TUBB6, TUBGCP3, TULP3, TULP4, TUT7, TXK, TXLNG, TXNRD1, TYROBP, UAP1, UBA52, UBAP2, UBASH3B, UBE2E1, UBE2E3, UBE2H, UBE2J1, UBR3, UBXN4, UGGT2, UGP2, ULK2, ULK4, UNC5B, UNC5C, UNC93B1, UPF3A, UPP2, UQCC1, USP13, USP15, USP3, USP30, USP31, USP32, USP33, USP4, USP40, USP45, USP49, USP53, USP9X, USP9Y, UST, VAC14, VAPA, VASH1, VASP, VCAN, VEGFA, VGLL3, VIPR1, VIT, VKORC1L1, VPS13B, VPS13C, VPS41, VPS50, VPS8, VSIG10, VSIG4, VSIR, VSTM4, VWA5A, VWA8, WAPL, WARS1, WARS2, WASF3, WASHC4, WASL, WBP4, WDFY2, WDPCP, WDR11, WDR19, WDR20, WDR26, WDR27, WDR36, WDR70, WFS1, WLS, WNK1, WRN, WWP1, XAF1, XKR6, XPNPEP3, XRCC4, XXYLT1, YES1, YWHAG, ZBED3, ZBTB7A, ZBTB7C, ZC2HC1A, ZC3H12C, ZC3HAV1, ZCCHC2, ZCCHC24, ZCCHC7, ZDHHC18, ZDHHC20, ZDHHC7, ZFAND3, ZFAND5, ZFAND6, ZFC3H1, ZFHX3, ZFHX4, ZFP36L1, ZFP64, ZFYVE16, ZFYVE28, ZHX2, ZMAT1, ZMYM2, ZNF106, ZNF114, ZNF117, ZNF133, ZNF189, ZNF19, ZNF248, ZNF280D, ZNF429, ZNF462, ZNF532, ZNF608, ZNF609, ZNF618, ZNF638, ZNF680, ZNF706, ZNF804A, ZNF814, ZNF827, ZNF83, ZNF846, ZNRF2, ZNRF3, ZRANB3, ZSWIM5, ZYG11B, ZZEF1
